Paper: PMC7436083
Source: Rummagene, which extracts columns of genes from supplementary tables. Genes are given as human symbols even where the study used another organism, and not in the table's order.

Column: sensors-20-04300.nxml--Label
Caption: contains 1024 data points. Descriptions about the final drive fault modes are listed in **Table 1**  Fault modes’ descriptionC1C2C3C4C5C6C7
Genes (6): C4A, C5, C6, C2, C7, C3
